Source: Rummagene, which extracts columns of genes from supplementary tables. Genes are given as human symbols even where the study used another organism, and not in the table's order.

Genes (11): CCL2, CCL5, CCL7, CXCL10, IL10, IL13, IL17A, IL2, IL4, IL5, IL6
Column: v1.xml-Table_5-Analyte

Paper: PMC6782068
